Paper: PMC11311807
Source: Rummagene, which extracts columns of genes from supplementary tables. Genes are given as human symbols even where the study used another organism, and not in the table's order.

Column: ijms-25-08020.nxml-Table_1-OMIM
Genes (8): PPARG, PLIN1, CIDEC, AKT2, LMNA, CAV1, ZMPSTE24, LIPE
